Paper: PMC6515288
Source: Rummagene, which extracts columns of genes from supplementary tables. Genes are given as human symbols even where the study used another organism, and not in the table's order.

Column: ijms-20-01977.nxml--Gene_Target
Caption: thirty miRNAs with either an anti-fibrotic or pro-fibrotic effect, also called “fibromiRs” [4,40]. While **Table 1**  Summary of miRNAs involved in renal fibrosisPTEN, SMAD7, PPARA, PDCD4, BCL2, PHD2, MKK3, RECK, TIMP3, THSP1, RAB11APTENTRPC1SOCS1PDE3AHIF1ANDKK3, CDH1, PTENCTNNBIP1YBX1PREPAZIN1G6PD, PMEPAI1, PDK1, SMAD7HMGA2, TGFBR1COL, FN1, AGT, ADAM12, ADAM19, PIK3R2CTGF, KLF11, UCP2NOTCH1/JAG1HPIPEGR1RHEBZEB1/2, ETS1ROCK2ZEB1/2
Genes (12): AZIN1, CTNNBIP1, EGR1, HIF1AN, PDE3A, PREP, PTEN, RHEB, ROCK2, SOCS1, TRPC1, YBX1
